Paper: PMC6540064
Gene lists read by software from the paper's tables and supplementary files (Rummagene). Names were converted to human gene symbols, whatever the organism studied; row order is not kept.

Column: ijms-20-02128.nxml--Cytokine_chemokine_pg_mL
Caption: compared to WT mice and a trend in reduction, yet not significant, for bLf-treatment. **Table 1**  Cytokines/chemokines levels in infected wild-type (WT) and cystic fibrosis (CF) mice treated or not treated with bovine lactoferrin (bLf)IL-1αIL-1βIL-2IL-3IL-4IL-5IL-6IL-9IL-10IL-12(p40)IL-12(p70)IL-13IL-17EotaxinG-CSFGM-CSFIFN-γKCRANTESTNF-α
Genes (11): CALCA, CCL5, IL10, IL13, IL17A, IL2, IL3, IL4, IL5, IL6, IL9
